Paper: PMC6529643
Source: Rummagene, which extracts columns of genes from supplementary tables. Genes are given as human symbols even where the study used another organism, and not in the table's order.

Column: Table_3.docx-0-ID
Caption: 1, 149 cancer specific miRNAs and 104 cancer specific mRNAs were identified (Supplementary Tables 2,**3**)  Click here for additional data file
Genes (99): S100A9 DUOX1 GIPC2 RAB34 SCNN1A HSPB8 FBLN1 RSPO3 FCGR2C MFAP4 IL33R SLCO2A1 CXCL12 CHRD RARRES1 PTH1R LUC7L2 ADAMTSL2 PHYHIP KLHDC8A DAPL1 LUM CDH2 CCL21 CYP11B2 SLCO2B1 S100A8 UBE2C BEX1 CDKN1C PHYHD1 PTGDS PGA3 IGFBP3 TMBIM4 AADAC MT3 NPTX2 CCL2 RALYL IGF2 MMP2 SULT1E1 KCNJ5 EIF1AY CYB561A3 GRB14 DCN SPON2 RAPGEF4 IGFBP6 USP9Y ALDH1A1 ANGPTL1 ABLIM1 LRRC38 CES4A BHMT2 IGFBP5 INMT REG3G MARCO SPON1 COL4A3 RIPOR3 SAA1 MT1A CYP11B1 AMT STEAP4 TRIM54 KDM5D ITIH4 ESM1 NPY1R F13A1 NPM2 ADH1B ADGRV1 AVPR1A GPX3 SUGCT SLC11A1 SLC37A2 LMOD1 PRSS2 DDX3Y KCNK2 KCNQ1 VSIG4 RPS4Y1 MRAP KLHL4 CD163 THBS1 BIRC7 HSD3B2 SLC40A1 PDGFRA

Column: Table_3.docx-0-Transcript_ID
Caption: 1, 149 cancer specific miRNAs and 104 cancer specific mRNAs were identified (Supplementary Tables 2,**3**)  Click here for additional data file
Genes (98): CDKN1C RAPGEF4 ADGRV1 RARRES1 NPTX2 GPX3 RALYL SLC37A2 GIPC2 MFAP4 MMP2 LUM KCNK2 DUOX1 VSIG4 BIRC7 F13A1 FBLN1 PDGFRA BEX1 TRIM54 ADAMTSL2 SUGCT IL33R SLC11A1 MARCO THBS1 RSPO3 DAPL1 DDX3Y AADAC CD163 KCNJ5 CDH2 HSD3B2 GRB14 MT3 CCL2 RIPOR3 SPON1 KLHDC8A RPS4Y1 SULT1E1 IGFBP6 MRAP PTH1R REG3G UBE2C LMOD1 CXCL12 SPON2 STEAP4 KLHL4 ADH1B SAA1 S100A8 IGFBP5 AMT KDM5D CYP11B2 PRSS2 SLCO2B1 KCNQ1 PHYHD1 RAB34 ESM1 SCNN1A S100A9 SLC40A1 DCN CCL21 FMC1-LUC7L2 PHYHIP NPM2 CHRD IGFBP3 CYB561A3 HSPB8 EIF1AY NPY1R IGF2 ALDH1A1 BHMT2 CYP11B1 USP9Y ABLIM1 SLCO2A1 CES4A INMT MT1A LRRC38 COL4A3 AVPR1A PTGDS CCN3 ANGPTL1 ITIH4 PGA3
